Gene lists read by software from the paper's tables and supplementary files (Rummagene). Names were converted to human gene symbols, whatever the organism studied; row order is not kept.

Genes (8): CCL23, CD274, CDCP1, CSF1, CXCL10, IL6, LIFR, TNFRSF9
Column: fimmu-14-1332777.nxml-Table_2-Unnamed_0

Genes (17): ARTN, CCL20, CCL23, CD274, CDCP1, CSF1, CXCL10, IL10, IL12B, IL17C, IL18, IL2, IL6, LIFR, MMP10, NTF3, TNFRSF9
Column: Table_1.xlsx-Sheet1-Supplementary_Table_1_Univariate_regression_estimates_for_all_end-points

Paper: PMC10791949
